Paper: PMC12055407
Source: Rummagene, which extracts columns of genes from supplementary tables. Genes are given as human symbols even where the study used another organism, and not in the table's order.

Column: EHF2-12-1942-s005.docx-0-Gene
Genes (41): NEXN FKRP DMD PRKAG2 GLA TTN SDHA MYBPC3 PRDM16 SCN10A BAG2 PLN LDB3 SCN5A LMNA DYSF TPM1 FHOD3 AKAP9 HFE KCNQ1 TMEM43 TBX20 ACTN2 FLNC BAG3 DSP ACTC1 TTR DMPK GATA6 SMAD3 MYH6 DES MYH7 DSC2 DST RBM20 TNNT2 JPH2 TNNI3
